Paper: PMC9197387
Source: Rummagene, which extracts columns of genes from supplementary tables. Genes are given as human symbols even where the study used another organism, and not in the table's order.

Column: Table4.XLSX-Table_S4-Table_S4_54_OS_associated_ECM_organization_related_genes
Caption: Click here for additional data file
Genes (54): ACAN, ADAM12, ADAM19, ADAMTS2, ADAMTS3, ADAMTS5, ADAMTS7, ADAMTS9, APBB2, B4GALT1, BMP1, CAV2, COL1A1, COL1A2, COL22A1, COL4A1, COL4A2, COL4A5, COL4A6, COL5A1, COL5A2, CSGALNACT1, FBN2, FERMT1, FGA, FGF2, FLRT2, FOXC2, FSCN1, GAS2, HAPLN1, HAS2, ITGA5, ITGA6, ITGB1, ITGB4, LAMA3, LAMB1, LAMB3, LAMC2, LOX, LOXL2, MMP14, MMP16, MYO1E, NID1, NID2, PHLDB2, POSTN, SERPINB5, SERPINE1, TGFB2, TGFBI, THSD4

Column: fgene-13-872380.nxml--Genes
Caption: with p value <0.05 was selected for the final candidates with independent prognostic potential (**Table 1**)  Univariate and multivariate Cox analysis of 12 prognosis related ECM organization genesHRB4GALT1FERMT1COL22A1COL4A6CSGALNACT1FBN2FGAFSCN1ITGA6LOXL2LAMB1MYO1E
Genes (13): B4GALT1, COL22A1, COL4A6, CSGALNACT1, FBN2, FERMT1, FGA, FSCN1, HR, ITGA6, LAMB1, LOXL2, MYO1E

Column: Table3.XLSX-Table_S3-Table_S3_ECM_organization_related_gene_shared_among_LUAD_datasets
Caption: Click here for additional data file
Genes (344): A2M, ABI3BP, ABL1, ACAN, ADAM10, ADAM12, ADAM15, ADAM19, ADAM8, ADAMTS1, ADAMTS12, ADAMTS14, ADAMTS15, ADAMTS16, ADAMTS17, ADAMTS18, ADAMTS19, ADAMTS2, ADAMTS20, ADAMTS3, ADAMTS4, ADAMTS5, ADAMTS6, ADAMTS7, ADAMTS8, ADAMTS9, ADAMTSL1, ADAMTSL2, ADAMTSL3, ADAMTSL4, ADAMTSL5, AEBP1, AGRN, AGT, ANGPTL7, ANTXR1, ANXA2, APBB2, APP, ATXN1L, B4GALT1, BCAN, BCL3, BMP1, BSG, CAPN1, CAPN2, CAPNS1, CAPNS2, CAV1, CAV2, CCDC80, CD44, CD47, CDH1, CFLAR, CHADL, CLASP1, CLASP2, CMA1, COL10A1, COL11A1, COL12A1, COL13A1, COL14A1, COL15A1, COL16A1, COL17A1, COL18A1, COL19A1, COL1A1, COL1A2, COL22A1, COL23A1, COL24A1, COL27A1, COL28A1, COL2A1, COL3A1, COL4A1, COL4A2, COL4A3, COL4A4, COL4A5, COL4A6, COL5A1, COL5A2, COL5A3, COL6A1, COL6A2, COL6A3, COL7A1, COL8A1, COL8A2, COL9A2, COL9A3, COLQ, COMP, CPB2, CREB3L1, CRISPLD2, CRTAP, CSGALNACT1, CST3, CTRB1, CTRB2, CTSG, CTSK, CTSS, CYP1B1, DAG1, DCN, DDR2, DMP1, DNAJB6, DPP4, DPT, DSPP, ECM2, EFEMP2, EGFL6, EGFLAM, ELANE, ELF3, EMILIN1, ENG, ERCC2, ETS1, EXOC8, FAP, FBLN1, FBLN2, FBLN5, FBN1, FBN2, FERMT1, FGA, FGB, FGF2, FGFR4, FGG, FLRT2, FMOD, FN1, FOXC1, FOXC2, FOXF1, FOXF2, FSCN1, FURIN, GAS2, GAS6, GFOD2, GPM6B, GREM1, HAPLN1, HAPLN2, HAS1, HAS2, HAS3, HPN, HSD17B12, HSPG2, HTRA1, IBSP, ICAM1, ICAM2, ICAM3, ICAM4, ICAM5, IHH, IL6, ITGA1, ITGA11, ITGA2, ITGA2B, ITGA3, ITGA4, ITGA5, ITGA6, ITGA7, ITGA8, ITGA9, ITGAD, ITGAE, ITGAL, ITGAM, ITGAV, ITGAX, ITGB1, ITGB2, ITGB4, ITGB5, ITGB6, ITGB7, ITGB8, JAM2, JAM3, KAZALD1, KDR, KIF9, KLK5, KLK7, KLKB1, LAMA1, LAMA2, LAMA3, LAMA5, LAMB1, LAMB2, LAMB3, LAMB4, LAMC1, LAMC2, LAMC3, LCP1, LOX, LOXL1, LOXL2, LOXL3, LOXL4, LRP1, LTBP3, LUM, MADCAM1, MATN1, MATN3, MFAP2, MFAP4, MFAP5, MIA, MMP1, MMP10, MMP11, MMP13, MMP14, MMP15, MMP16, MMP17, MMP19, MMP2, MMP20, MMP21, MMP23B, MMP24, MMP25, MMP26, MMP27, MMP7, MMP8, MMP9, MPV17, MPZL3, MYH11, MYO1E, NCAN, NDNF, NF1, NFKB2, NID1, NID2, NOTCH1, NOX1, NOXO1, NPHS1, NPNT, NTN4, NTNG1, NTNG2, OLFML2A, OPTC, OTOL1, P4HA1, PAPLN, PDGFA, PDGFB, PDGFRA, PDPN, PECAM1, PHLDB2, PLG, PLOD3, POMT1, POSTN, PRDX4, PTK2, PTX3, PXDN, QSOX1, RAMP2, RB1, RECK, RIC8A, SCUBE3, SERAC1, SERPINB5, SERPINE1, SERPINF2, SERPINH1, SFRP2, SH3PXD2A, SH3PXD2B, SLC2A10, SLC39A8, SMAD3, SMOC1, SMOC2, SMPD3, SOX9, SPARC, SPINK5, SPINT1, SPINT2, SPOCK2, SPP1, ST7, SULF1, SULF2, TCF15, TGFB1, TGFB2, TGFBI, TGFBR1, THBS1, THSD4, TIMP1, TIMP2, TLL1, TLL2, TMEM38B, TMPRSS6, TNC, TNFRSF11B, TNFRSF1A, TNFRSF1B, TNR, TPSAB1, TTR, VCAM1, VCAN, VWA1, VWF, WDR72, WNT3A
